Paper: PMC9262191
Source: Rummagene, which extracts columns of genes from supplementary tables. Genes are given as human symbols even where the study used another organism, and not in the table's order.

Column: pone.0270923.s019.xlsx-Figure_S4-Oligo
Caption: Statistical analysis.Statistical test results for the violin plots of Figs 4 and 5 and S6–S8 Figs summarized in a supplementary spreadsheet file.(XLSX)  Click here for additional data file
Genes (5): EP400, H2AZ1, PTPA, SRCAP, VPS72
